Source: Rummagene, which extracts columns of genes from supplementary tables. Genes are given as human symbols even where the study used another organism, and not in the table's order.

Genes (281): ABCA6 ACOT2 ACTN1 ACTN2 ACVR2B ADGRA2 ADGRB1 AGPAT4 AK2 AKAP13 ALAD ALCAM ALDH1A3 APLP2 APOB APOBEC2 APRT ARAF ARHGEF6 ARPC1B ASAP1 ASPM ASS1 ATG4D ATP1B1 ATP5IF1 ATP6AP2 ATP6V0B ATP6V1A ATXN7L3B AURKB B9D2 BCAM BNIPL BOK BTRC BUB3 CACNG1 CAMK2N1 CASP3 CCDC191 CCL3L1 CCND1 CD14 CD24 CD40 CD9 CDC50A CDK1 CEBPD CHCHD10 CIB2 CITED1 CKS2 CLDN7 CLU COL16A1 COL2A1 COL3A1 COL6A2 COMMD3 COTL1 COX6C CSH2 CTH CTNNA3 CXCL1 CXXC5 CYB5A DGKG DLEU7 DPAGT1 DST DUSP4 EDIL3 ENKUR EPCAM ERGIC1 ETFB F3 FABP5 FAM228A FAM89A FAS FBLN1 FBXW4 FCGR1A FKBP9 FLT4 FOLR1 FOS FOXN3 FZD7 GALNT16 GBP3 GCK GDE1 GDF15 GIMAP6 GIPC2 GJD2 GLDC GLRX3 GNAI1 GPX1 GPX2 GSTM1 GSTM5 GTF3C2 H1-0 H2AX H2AZ1 H2AZ2 H4C4 HAPLN2 HBP1 HDAC7 HIF1A HOXA7 HOXB5 HRAS HSD11B1 HSP90AA1 ID2 IFITM10 IFNGR1 IGFBP2 IGFBP7 ING4 INO80E IQGAP2 IRGM ITM2C ITPR3 JAKMIP2 KCNK2 KLHL13 KPNA2 KRAS KRT18 KRT8 KRTCAP2 LAMB2 LDHA LRP1 LRPPRC LRRC4B MAML2 MAN1A2 MAOB MCM6 ME2 MED10 MED21 MIF MLLT10 MOCOS MPL MS4A5 MSH4 MSL3 MT-ND3 MTA3 MUC1 NBN NDN NDUFA1 NDUFB4 NDUFV2 NDUFV3 NKX6-1 NLK NOLC1 NOTCH3 NUCLEOLIN NUP37 OLR1 ONECUT1 PAX9 PCBP1 PCDH18 PCSK6 PDGFB PDIA4 PDK3 PEG3 PHLDA1 PIM1 PKLR PLA2G10 PLK2 PLOD2 POLD4 PPP2CA PRDX1 PRKACA PRKCB PRKN PSMA3 PSMA5 PSPH PTEN PTGR1 PTGS1 PTPN1 PTPN18 RAD21 RAMP2 RBPJL RBPMS RFC4 ROR1 RPL12 RPL26 RPL34 RPSA S100A10 SBSN SBSPON SEMA3D SERPINE1 SFN SH3BGRL2 SHISA5 SIRT1 SIVA1 SKA1 SKIL SLC22A1 SLC29A2 SLC35D1 SLC38A10 SLC7A5 SMAD7 SMIM22 SMOC1 SNRPD1 SNRPN SOCS1 SORD SOX17 SOX4 SPA17 SPARCL1 SPINT2 SPNS1 SPR SPTLC3 SPTSSA SQSTM1 SSB SSBP3 SSNA1 STAG1 STMN1 STX5 SURF4 SYNJ2BP TAGLN2 TATDN2 TCF21 TFDP1 TGFB1 TGFBRAP1 TIPARP TMOD1 TPI1 TRIM28 TSPAN13 UBB UBE2N UCP2 UGCG UHRF1 UNCX UNG UQCC3 UQCR11 VASP VEGFA ZNF112
Column: pnas.2322203121.sd15.xlsx-Sheet1-CCNG1

Genes (277): AATF ABHD12 ACSL4 ACTL6A ADGRL2 AGT ALAS1 ALDH3A2 AMN AMPH ANAPC13 ANAPC5 ANKRD40 ANKZF1 ANXA2 AR ARHGAP26 ATF3 ATP2A2 BANF1 BARX2 BASP1 BCAT2 BCL10 BOD1 BTF3L4 C1QBP CALU CAMK2B CASP1 CASZ1 CAV1 CBR1 CCDC73 CCL3L3 CCND1 CCR9 CD24 CD40LG CDK2AP2 CDK4 CDKN1C CENPO CETN3 CFH CFTR CHCHD10 CITED2 CLIC1 CLU CLXN COL11A1 COX4I1 CPM CRYAB CTNNB1 CTNND1 CTSZ CXCL10 CYBA CYSTM1 DCC DEDD2 DKK1 DKKL1 DLK2 DNAJB9 DPYSL2 DRC1 DTYMK DUOXA1 DYNLL1 EFNA1 EIF4H EIF5A ELAVL3 ELOVL6 EMB ERGIC3 FANCF FASLG FBXL2 FECH FEN1 FGF7 FKBP2 FOS FREM1 FSCN1 FZD7 G0S2 GAP43 GAS1 GATA6 GDPD2 GHRH GINS2 GIPC1 GLTP GNA14 GNAI2 GPM6B GPX3 GPX8 GSDMA GSE1 HBA2 HDAC7 HEBP1 HES1 HMMR HOXA9 HSD17B1 HSPA1A HSPB1 HSPG2 HTR2A IER5 IFRD1 IFT20 IGF2BP1 IGFBP3 IGFBP7 IGSF1 IL13RA2 IRF1 IRF5 ITGA2 ITPA JAM2 KCNH1 KCNH6 KIFAP3 KL KLHL41 KPNA3 KRT8 KRTCAP2 LAMC1 LAPTM5 LIMK2 LMAN1 LMO7 LRPAP1 MAGEE1 MAML3 MAP3K8 MAPK9 MAPT MARCKS MAST1 MCM6 MFGE8 MIF MSX1 MT-ND1 MTA2 MUC16 MVP MYCT1 NAT1 NCOA7 NDE1 NDRG2 NECTIN4 NFKBIZ NFU1 NGB NHERF1 NMB NOS1 NRARP ORC1 OSM OXA1L P2RY13 P4HB PAIP2 PARD6A PARD6G PCDHGA9 PERP PHYH PLEKHD1 PLTP PPP2CB PRDM11 PRDX6 PRKACB PSMA4 PSMA6 PSMB10 PSMF1 PTEN PTGER2 PTTG1 RAB4A RABGAP1 RAD21 RAN RASL12 RETSAT RGS5 RPL10 RPL12 RPL26 RPS15A RPS26 RPS27L RRN3 RRS1 RUNX1 S100A14 SCRN1 SDHC SEC61B SERP1 SERPINA5 SGPL1 SLC25A5 SLC35B1 SLC5A6 SLCO4C1 SMIM14 SMIM22 SMURF1 SNRPD1 SOX2 SOX9 SPAG4 SPATS2 SPINK1 SPP1 SPRED2 ST6GALNAC3 STARD4 STAT1 STX7 SWI5 SYCE2 TAC1 TAGLN TAGLN2 TCF7 TFCP2L1 THBD TIMP2 TIMP4 TLCD4 TMED2 TMEM135 TMEM158 TMEM216 TMEM54 TMOD1 TNFAIP8 TNKS2 TOMM20 TP63 TRPM6 TSPAN13 TSPAN3 TUBA1A TXNIP UBE2D1 UBE4B UQCR10 UQCRQ VAMP8 VASP VEPH1 WDR89 WNT4 XPOT ZC3H7B ZIC3 ZNF398
Column: pnas.2322203121.sd15.xlsx-Sheet1-CCNE1

Genes (273): ABCC8 ACADVL ACLY ADCYAP1 ALG13 ANAPC7 ANGPTL2 APLP2 APOE ARID1A ARL4A ART3 ASNS ATAT1 ATP2B1 ATP5F1C ATP5PD ATP6AP2 B2M BACE2 BARD1 BPIFC CAMK2D CAPZA1 CASP10 CAT CBFB CBLN1 CCDC136 CCL4 CCNA2 CCNYL1 CD24 CD37 CD59 CDC50B CDK2AP2 CEBPZ CENPQ CENPV CEP164 CHCHD10 CHCHD2 CHMP4B CHRNA3 CLDN4 CLN3 COCH COL1A2 COL9A1 COX5A CREB3L3 CSF3R CST3 CTNNB1 CTNNBIP1 CTSA CTSD CTSZ CXCL11 CYB5R1 CYBA CYCS CYSTM1 DDIT4L DEFB1 DGCR6 DKK1 DLK2 DNAJC3 DPP4 DPYSL3 DUSP6 DYNLT5 E2F7 E2F8 EEF1G EFNA3 EIF4E EIF5A ELOB ESR1 ESR2 FADS1 FBLN1 FBXO5 FERMT1 FGF11 FGG FHOD1 FKBP11 FKBP2 FLNB FOS FOXA1 FOXO4 FREM2 FTH1 FUNDC2 FXYD6 FYN G0S2 GAS6 GATAD2B GCLC GEM GGA1 GJA5 GJD2 GNAI2 GPI GPR19 GRB14 GSDMC H4C3 HBD HDAC7 HOXA3 HSPA1A HSPA5 HSPA9 ICAM1 IGF2R IGFBP4 IL4R IMPA2 IRS4 ITGA11 ITGA4 ITGB2 ITIH3 JAGN1 KARS1 KLB KPNA4 KRT19 LCP1 LDHB LOXL3 LSM4 LTBP4 LTV1 LUC7L3 LYVE1 MAGED1 MAMLD1 MAPK10 MBNL1 MCEMP1 MDH2 MDK MEF2C MEGF10 MGRN1 MIDN MIOS MPHOSPH8 MSMO1 MTTP MYBL2 MYH3 MYO1C NAA15 NDUFC1 NR5A2 NRK NRXN2 NUCLEOLIN NUP85 OVOL1 P4HA2 PA2G4 PAK1 PARD6G PARP1 PCLO PDCD10 PERP PFN2 PHF6 PLOD2 PNPLA6 POM121 PPIE PPP1R1A PPP3CB PRDM14 PRDX1 PREP PRKCA PRKCB PRXL2A PSMA5 PSMA7 PSMB8 PSMB9 PSMD6 PSMF1 PTBP3 PTOV1 PTP4A2 PWWP3B QRFP RAB38 RAP1A RB1 RBBP4 RCHY1 RDX RPL13 RPL19 RPL39 RPS8 RRAGB RRBP1 S100A11 S100A6 SCRG1 SEC31A SEC61B SELENOK SEMA6D SERF2 SLC22A5 SLC26A2 SLFN5 SLN SMARCC1 SMTN SMTNL2 SNRPD3 SOST SOX17 SPINT2 SPOCK1 SPTB SRP9 SRSF3 STAT3 SYT8 TACC2 TACSTD2 TAP1 TBXAS1 TGFBI TIAM2 TIMM13 TINAGL1 TLR6 TMEM140 TMX2 TPD52L1 TPI1 TRAF4 TRIB1 TRIM24 TSHZ1 TSPAN10 TSPAN11 TUBB4B TXN TXNDC5 UBE2E1 UCP2 UGP2 UPK1A URI1 VKORC1 VRTN VSNL1 YWHAE ZAP70 ZBTB20
Column: pnas.2322203121.sd15.xlsx-Sheet1-CCNB3

Genes (269): ACP1 ACTR3 ADA ADAMTS2 ALCAM ALDOB ANKRD37 AQP3 ARAP3 ARF3 ARPC1B ARPC5 BAZ1B BCKDHB BRCA1 BRF2 BRI3 BSCL2 CA2 CAB39L CALD1 CAMK2G CAPZA2 CBLN4 CCL4L2 CCNA1 CCNB2 CCND2 CCT4 CD2 CD38 CD74 CD9 CDC25B CDCA5 CDK1 CDKN2A CEACAM1 CHAC1 CIDEA CITED2 CLDN10 CLDN3 CLIC4 CLN6 CLTC CLU CNN2 COL18A1 COL4A6 COTL1 COX17 COX6C COX7B COX8A COXFA4 CP CPE CRYAB CTSZ CUL1 CXCL2 CYBA DAB2 DCXR DDAH2 DEGS1 DEPTOR DHCR7 DHRS7C DIO3 DLX1 DPY30 DSN1 DTNA DUT DYNC2LI1 EGR3 EIF4EBP1 EMC8 EPHX2 ESR1 FBP2 FGF20 FGFR1 FKBP1A FLOT2 FLRT3 FOXD1 FREM3 GABRG2 GADD45A GANAB GAPDHS GBP7 GFAP GIPC1 GIPC2 GLI1 GNA14 GPRC5C GSS GSTA4 GSTM1 GUCY1A2 H2AJ H4C11 HBB HCFC1R1 HDGFL3 HELLS HMGN1 HOXB1 HSD11B2 HSP90AA1 HSP90B1 HSPA5 HSPE1 HTRA1 ID1 IGFBP5 IGFBP7 IPMK ITGA6 IVNS1ABP JPT1 KAZN KCNMB2 KCNN4 KLF11 KLF6 KRAS LDHA LGALS2 LRG1 LRP1 LTA4H LY6E MAP2K1 MAPRE1 MDK MEF2C MESP1 MFNG MIF MSH6 MSN MTOR MXD1 MYC MYF6 MYZAP NDRG1 NDUFB6 NHLH2 NOL12 NOLC1 NREP NUDT4 OCA2 OCIAD2 PALS1 PARD6B PBXIP1 PCDH1 PCNA PDCL PDGFRB PDZD2 PECR PEX10 PF4 PFDN2 PIK3R3 PKM PLOD2 POLQ POMP POU4F1 PPP2R1A PRKCA PRKG2 PRMT1 PSAT1 PSMA6 PSMB1 PSMB8 PSMD14 PSMD6 PTPN1 PYCR2 RANGRF RAP1B RARRES2 RBBP7 RETREG1 RFC2 RFESD RIOX2 RNF138 RO60 RPL13 RPL18 RPL3 RPS8 RRAD S100A14 SAT1 SCD SEC11C SEC61B SELENOP SELL SERP1 SEZ6 SGCB SIPA1L1 SLC25A3 SLC4A1 SMAD1 SMAGP SMS SOCS2 SOSTDC1 SPINT2 SPP2 SPRY2 SPTSSA SRP9 SRSF2 SSR3 SSR4 ST8SIA3 STEAP4 SULT1E1 TAF12 TAGLN2 TANC1 TAPBP TBL1XR1 TBXT TCFL5 TIE1 TINAGL1 TMEM150A TMEM47 TMEM54 TMEM59L TMEM97 TP53 TPI1 TRIM47 TSPAN14 TSPAN8 TSPO TST TUBA1A TXNRD1 UBB UBE2E3 UBE2I UQCR11 VAMP7 VBP1 WARS1 WDR89 WFS1 WLS WNT16
Column: pnas.2322203121.sd15.xlsx-Sheet1-THBS1

Genes (263): ACTN1 ADGRG1 AIFM3 AKT1 ALDH1B1 AMN ANKRD1 ANKRD50 ANP32E ANXA2 APOA4 ARSG ART1 ASAP1 ASS1 ATP1B1 ATP5PO ATP6V1D AZGP1 BAMBI BCKDHB BCL2 BSPRY BST2 C16orf89 CALM2 CAPZB CAT CBR3 CCL5 CCNB1 CCND2 CD74 CDC14A CDC20 CDC42 CDK17 CEBPB CEBPG CENPF CENPT CIDEA CIITA CISH CITED2 CLCN5 CLDN10 CLDN16 CLDN3 CNN3 COL11A2 COL1A2 CRIP1 CSF2 CTSD CXCL10 CXCL6 CYB5A DCTPP1 DDB2 DDX39A DHX8 DLX1 DNAJC7 DOCK11 DUSP6 DYNC1I2 ECM1 EFEMP1 EGR4 ENO2 EPHX2 ESR1 EZH2 F11R FBXO9 FGD4 FOXG1 FRMD6 FSTL1 FTL GABARAP GBP4 GCNT1 GJA1 GLDC GLOD5 GMDS GMPR GNAT2 GNMT GP9 GPC1 GPIHBP1 GTSF1L GUCA2A H2AZ1 H4C6 H6PD HADH HAS3 HAUS7 HBE1 HDAC1 HDGF HERPUD1 HMOX1 HNF1B HNRNPK HOXB9 HTR2C HYAL3 IDH3G IER3IP1 IFRD2 IGFBP6 JUN JUP KCNMA1 KCTD21 KIF18B KLF5 KLRD1 KRT14 KRT19 LDHA LIN28A LPIN2 LTBP4 MAP2K1 MARCKS MESP2 MFAP5 MIB1 MRC1 MRPS14 MSANTD3 MTOR MUC1 MYBL2 MYC MYH2 MYOF N4BP2L1 NCF4 NDN NDUFA5 NDUFAF2 NFKBIZ NIBAN1 NINL NPHP1 NPTN NRAS OLFML3 ONECUT1 P4HB PBX1 PDHB PDLIM1 PENK PEX12 PEX13 PHLDA2 PKM PLA2G12A PLAC8 PLAGL1 PLD1 PLIN2 PLSCR1 PNLIPRP1 POLE3 PPIC PPID PPP2R1B PPP3CA PRDX5 PRKACA PRKCD PRMT2 PRMT5 PSMA4 PSMA7 PSMB2 PSMC3IP PSMD6 PSME1 PTBP3 PTGES PTH1R PTPN1 QSER1 RAC1 RAP1B RASGRF1 RCN2 RD3 RELA RFC2 RFC5 RHOU RHPN2 RNF128 RPL38 RPS24 RPS27L S100G SCAMP3 SCD5 SEC24A SEC61G SELENOK SERINC3 SERPINB5 SHC1 SHE SIN3B SLC16A3 SLC43A2 SLC44A1 SLC60A1 SLC66A2 SLC6A14 SLIT2 SMPDL3B SNAP47 SNRPE SOX11 SPATA24 SPRR3 SRD5A2 SSR4 STC2 TAGLN2 TAL1 TCF7L1 TES TFDP1 TGFB2 TMEM176A TMEM59 TPBG TPD52 TSC2 TSPAN15 TSPO TST TUBA8 TUBB TXN UBB UBE2J1 UBE2QL1 UGT2A2 UQCR10 UQCR11 VEZF1 WIF1 XTBD1 YWHAQ ZIC2 ZMIZ1
Column: pnas.2322203121.sd15.xlsx-Sheet1-CCNG2

Genes (273): ABR ACSL4 ACTN2 ADAMTS1 ADGRE5 ADGRF5 ADGRG3 ADH1A ANAPC11 ANXA1 ANXA3 AP2B1 APC APOA1 ARID5B ATP5MK ATP5PB ATP6V0B ATP6V1F AVIL B9D2 BASP1 BCAR1 BCL2L1 BGN BMP2K BPGM BTC C1QB CALM3 CALR CAPN9 CASK CASP3 CAT CAV3 CBX8 CCL7 CCNH CD38 CD79A CDC20 CDC23 CDC27 CDH1 CDH3 CDK6 CDKN1C CEACAM1 CENPA CLDN12 CLDN23 CLGN CLIC1 CLMP CLU CNDP2 CNTFR COL17A1 COL4A5 COX6A1 COX6B2 COX6C COX7A2 COXFA4 CREB3L2 CRIP2 CS CSF2 CSRP2 CX3CL1 CXCL14 CXCL9 CYBA CYP51A1 CYSTM1 DAB2 DBI DDX11 DIAPH1 DLX2 DNAJC10 DUSP14 DVL2 EHD2 EIF1AD EIF2S2 ELOVL5 EMC10 EN1 ENPP2 EPHA2 ERRFI1 F11R FAH FAM107B FAM174A FGF22 FOSB FOXG1 FTH1 FZD10 G3BP2 GFAP GFPT2 GJA1 GJB1 GLI1 GNG11 GOT2 GPC2 GPD2 GPX3 GREM2 H2AJ H3-3B H4C14 HAND1 HELLS HIF1A HK2 HMGN2 HNRNPA2B1 HOMER3 HOXC10 HPD HTR2B HUWE1 ICOSLG IGFBP4 IGFBP7 IL6 ILK INA INSIG1 IQGAP3 ISG20 ITGA6 ITGB1BP2 KDELR2 KDM4D KRT15 LAMA2 LCP1 LGALS3 LMO7 LSM6 LTBP1 LY86 MAL MAP2K2 MAPK12 MEF2A MGST1 MGST2 MIB1 MIB2 MIEN1 MTDH MYB NABP1 NANOG NCAM1 NCOA2 NDUFA2 NEDD4L NODAL NUPR1 NXT1 OAZ3 ONECUT3 PALS1 PARD3 PCLAF PDIA5 PDK3 PENK PFDN4 PFKFB2 PGAP2 PHACTR4 PIK3CA PLCB4 PLCG2 PLD3 PLK2 PLP2 PLTP POLD1 POR POU3F1 PPA1 PPFIBP1 PPP2R5A PRXL2A PSMA3 PSMB1 PSMB3 PSME4 PTPN6 RAB25 RAD21 RAD23A RAF1 RB1 RB1CC1 RBM8A RCN3 REEP6 RFC3 RHPN2 RNASE4 ROBO4 ROMO1 RPIA RPL14 RPL19 RPL35 RPL4 RPLP1 RPS14 RPS27 RPS9 S100A9 SAC3D1 SALL4 SEC61B SEMA6A SERPINB9 SERPINF1 SFN SGK1 SKAP1 SLC22A1 SMLR1 SOCS1 SOS1 SOX7 SPART SPTSSA SRSF1 STARD10 STUB1 SYPL1 TALDO1 TCEAL9 TCF20 TECR TENM4 THBS1 THOC7 TLE1 TMBIM4 TMEM88 TNC TNFAIP6 TNFRSF12A TOX2 TSPAN17 TTYH3 TXNRD3 UHRF1 UNC93B1 UPF3B UQCR10 UQCRH UROS VASP VWDE WDR17 WT1 WWC1 XPO7
Column: pnas.2322203121.sd15.xlsx-Sheet1-CCND3

Genes (269): ACTL6A ACTN2 ACVRL1 AGPS AHNAK AK2 AKT1 ANXA11 ANXA3 ARID1A ASF1B ATP5PF ATP6V1D ATP6V1F ATP6V1G1 AXL BBOX1 BCAM BHLHE40 BICC1 BIN1 BIRC2 BNIP3 BTG1 CAV1 CCL8 CCN5 CCND1 CD24 CD34 CD53 CD9 CDC16 CDC27 CDK14 CDK4 CEACAM1 CENPF CFD CHCHD10 CLASP1 CLDN10 CLDN7 CLDN8 CLP1 COL18A1 COL2A1 COL4A6 COX5A COX8A CPAP CPN1 CSF1 CTNNB1 CTSC CTSK CTSS CTSZ CXCR2 CXXC4 CYP2S1 DEFB1 DEGS1 DHCR7 DHFR DLC1 DLX3 E2F3 EEF1G EEF2 EFHD2 EID1 EIF4G2 ELMOD3 EMP2 EMP3 EN2 ENO3 EVA1B EXT2 FAM114A2 FAM13A FAM204A FAS FGFR3 FNDC3B FOS FOSB FSTL3 FTL FXYD6 FYN FZD6 G3BP2 GATA6 GCAT GLIPR2 GNG12 GNMT GOLM1 GPC3 GPX1 GRIN2D GSC GSTA4 GSTM4 H2BC5 H4C12 HACD2 HEMGN HES1 HEY1 HJURP HMGB3 HOXB4 HOXC10 HOXC4 HPCAL1 HPRT1 HSF1 HSP90B1 ID2 IDH2 IFITM1 IFITM2 IFT22 IGF1R IGFBP3 IGFBP4 IGFBPL1 IL1B IL2RG IL7R IL9 INHBB INSIG1 IRF2 ITGA8 ITIH4 JADE1 KDM5B KLF5 KRT14 KRT18 KRT19 KRT4 KRT5 KRT8 LDHB LHX4 LIPA LMNB1 LXN LY6E MAP2K4 MAPK1 MAPK13 MAST2 MERTK METAP2 MFAP5 MIB2 MNX1 MOV10 MTX2 MYBL1 MYDGF MYO6 MYRF NABP1 NDEL1 NDRG2 NDST3 NDUFA5 NEK2 NHERF1 NKX3-1 NR1I4 NUP88 OBSCN OTUD3 P2RX4 PARK7 PARM1 PCBP1 PDLIM1 PGAM2 PGM2L1 PGR PHGDH PIGP PIK3CB PITPNA PKMYT1 PLAC8 PLAUR PLET1 PODXL PON2 PPP1CA PPP1R15A PPP2R5B PPP3R1 PRKACB PRMT1 PROCR PSMB2 PSMB4 PSMB8 PTGDR2 PTN PTTG1 QRFPR RAB22A RACGAP1 RAMAC RAPGEF1 RASA3 REEP5 RFC4 RGS2 RHOC RNF157 RPL26 RPL3 RPLP1 RPS20 RPS9 RRS1 RUVBL1 SDC2 SELENOS SERINC3 SLC12A3 SLC16A1 SLC35G2 SLC4A1 SMIM14 SOCS3 SOX18 SPA17 SPINT2 SPP1 STMN1 SULF1 TCEAL9 TCF20 TFAP2A TGFB1 THBS1 TIPARP TLE2 TMEM117 TSC22D1 TSPAN33 TUBA8 UPP1 UQCR11 VAMP8 VANGL2 VIM VSIR WAS WWP2 XRCC6 YBX1 YKT6 YWHAH ZBTB7C
Column: pnas.2322203121.sd15.xlsx-Sheet1-Unnamed_66

Genes (264): ABCA9 ABCC5 ACAA1 ACTA2 ACYP1 ADCY3 ADGRG1 AHNAK AKR1A1 AKT1 ALDOA AMN ANAPC11 ANP32E ANXA4 AP3B1 ARHGEF15 ARID3A ARPC5 ASB1 ATP1B3 ATP5MK ATP5PB AURKA BCDIN3D BEX1 BEX3 BRAF BRPF3 BYSL CAPNS1 CAPSL CAV2 CAV3 CBR1 CCNA2 CCNB2 CCR1 CD8A CDH1 CDK2 CDK2AP1 CDX2 CELSR1 CENPI CFL2 CHCHD10 CITED1 CKS1B CLDN2 CLDN8 COL14A1 COL4A5 COL7A1 COL8A1 COMMD1 COX5A CREG1 CRIPTO CRISPLD2 CXCR4 CYBB CYP4B1 CYSTM1 DHCR7 DHFR DHRS11 DLX4 DNAJC10 DTX1 DUSP3 EEF2 EGR2 EIF5A ELANE EMP3 ENG EPAS1 EPCAM EXOSC9 F3 FAS FGF5 FGFR2 FN1 GABPA GABRA1 GCNT3 GDA GNG3 GOLM1 GPATCH2 GPC3 GPC4 GPR83 GRB2 GSN GYPC H1-0 H4C16 HACD1 HBEGF HES5 HGF HIVEP3 HMBS HMGA1 HOXC5 HPGD HSP90AB1 HSPA5 IFITM1 IFNG IGF2 IGSF10 IL18 IL7 IL7R INHBA ISG20 ISLR ITGAE ITGB2 ITGB3BP ITM2C KRT18 KRT5 LAYN LDHA LEF1 LEFTY1 LGALS7 LGALS9 LIMA1 LRRC34 LSAMP LSM1 MAF MANF MAP2K1 MAPK3 MDGA2 ME1 MPC2 MRLN MTOR MYC MYOG MYT1 NBL1 NCK1 NECTIN2 NEU1 NEXN NFIB NME4 NPNT NUDC ORM1 OST4 OVOL2 PAK5 PAM PARK7 PDCD11 PDGFRA PDP2 PGAM1 PIK3R1 PIM1 PKP1 PLAUR PLIN2 PLOD2 PLSCR1 PMEPA1 PNRC1 POLE2 POLH POLR2K PON3 PPP1R12A PPP2R5D PRXL2A PSMB3 PSMB5 PTEN PTPRE PTS PXN R3HCC1 RAB11B RANBP1 RAP1GAP RBM24 RBPMS RCC1 RFC5 RGS5 RPL31 RPL8 RPS15A RPS21 RPS5 RPS6KA1 RXRA S100G SCCPDH SDC4 SEC61B SEH1L SEL1L SELENOM SEMA3A SEMA3B SERPINA10 SERPINE2 SERPINH1 SGCE SIAH1 SLC16A1 SLC25A13 SLC6A14 SMAGP SNRPD3 SNRPE SNRPF SOD1 SOX9 SPI1 SPINT2 SRC SSR2 STARD10 STAT1 STEEP1 SUV39H1 SYVN1 TAGLN2 TCF7L1 TFAP2B TM9SF3 TMCC2 TMED10 TMEM176B TMEM243 TMEM54 TMEM63C TMSB10 TNFRSF10B TNFRSF12A TPI1 TRIM14 TSPAN1 TSPAN5 TST TTC3 UBE2T UQCRB VDR WDR37 WIF1 WNT16 YBX2
Column: pnas.2322203121.sd15.xlsx-Sheet1-Unnamed_67

Genes (266): ACSL5 ADAMTS1 ANAPC5 ANP32E ANXA5 AP1S3 APRT ARL2 ASB4 AURKA B2M B3GNT5 BAX BCL11B BICC1 BLVRA BNC2 BSG C12orf57 C1QBP C2CD4B CALD1 CASP9 CBX5 CCN4 CCNA1 CCR10 CDH1 CDH23 CDKN3 CENPF CENPM CEP41 CFAP119 CFLAR CGN CHKA CITED2 CKM CLCN2 CLDN6 CLINT1 CLU COL12A1 COL3A1 COL4A6 COX4I1 COX6C COX7A2 COX7C COXFA4 CRB3 CRIM1 CRYZ CSRP1 CTSC CYBB CYFIP1 CYSTM1 DAAM1 DAB2 DBI DDB1 DDOST DFFA DHCR24 DKC1 DLG5 DMRT1 ECHS1 EGR3 ENO3 EPCAM EPHA5 ESD EVA1C F5 FABP4 FBP1 FCGR1A FDXR FGFBP1 FOXP1 FSCN1 FSTL1 GABBR1 GABRA3 GADD45G GAK GALNT16 GIMAP6 GLI3 GNAI1 GOLM1 GPC5 GPX3 GPX8 GRIA2 GSDMA GSN GSTA4 GSTP1 HCCS HDAC2 HGF HMGB1 HMGCR HMGCS1 HMGN2 HMMR HMOX1 HNRNPM HOXC6 HOXD10 HP HSP90B1 HSPA1A HSPA9 HSPE1 IFI30 IFT172 IGFBP6 IL12RB1 IMPDH2 IQGAP1 IRX3 ITPK1 JAK1 JOSD2 JUN KCP KHDRBS1 KIF18A KLC1 KLF4 KLF5 KLF7 KNL1 KPNA2 KRT18 KRT19 KRTCAP2 LEFTY2 LGALS1 LGALS7 LMO7 LPP LUM LY6S LY96 MACROH2A1 MAOA MAP2K2 MAPKAP1 MAPKAPK2 MDH1 METTL21C MIEN1 MIMS2 MPV17L MYH4 MYLK2 MYT1L NAE1 NCOR1 NCSTN NDUFC2 NFASC NFIB NME1 NME2 NME3 NPR1 NTN1 OARD1 OAS2 ORC6 OSGIN1 P4HA1 P4HB PAICS PALLD PAMR1 PBX1 PCGF5 PCOLCE2 PDGFRA PDLIM7 PDZD7 PFN1 PGAM1 PIAS4 PIK3R3 PIN1 PLAT PLAUR PLK2 POU5F1 PPIB PPP1R18 PPP2R5E PRIM1 PRIM2 PRSS22 PSMB4 PSMB6 PSMD1 PSPH PTGR1 PTGS1 PTMA PYCR2 RAB11A RAB25 RAB40C RBP1 RETSAT RNH1 RPA1 RPL18 RPL21 RPS8 S100A16 SAMD5 SCIN SCPEP1 SDAD1 SDC1 SERPINH1 SFI1 SFN SH3BGRL SH3BGRL3 SHROOM3 SIPA1 SLC1A1 SLC31A2 SLPI SMARCE1 SNX3 SOCS3 SOD2 SOX4 SOX7 SPI1 STARD13 SYNGR2 TAMM41 TCEAL9 TGM4 TIMP2 TIPARP TMPRSS6 TNFRSF21 TPD52 TRIB1 TRIM58 TSHZ2 TUBA4A UBASH3B USP53 WNT1 YWHAE ZMIZ1 ZRSR2 ZSCAN10
Column: pnas.2322203121.sd15.xlsx-Sheet1-Unnamed_68

Genes (263): ABCA2 ACO2 ACOT1 ADCY2 AEBP1 AGO2 AKAP12 AKR1A1 ANGPTL2 ANKRD65 AP3S1 APLP2 APOB APOC1 ARHGDIB ASB2 ATF3 ATP5PF ATP6V1H BCL2 BCL7C BIN1 BRI3 C3 CADM4 CALR CAVIN2 CAVIN4 CCL2 CCNB1 CCR2 CD24 CD53 CD82 CDA CDH7 CDK1 CDK4 CENPP CEP135 CHCHD10 CHD8 CLDN2 CLDN4 CLDN6 CLEC1B CNDP2 CNN2 COL9A2 COX5A COX6A1 COX6B1 CPB1 CRB3 CREB3L2 CRLF2 CTHRC1 CYBA CYCS CYP4F11 DCAF11 DDC DET1 DNA2 DRD5 DUSP9 E2F1 E2F5 EFS EIF2AK1 EIF4A2 EIF4G2 ELOVL5 EMP2 EMP3 EPCAM EPHB1 ERCC5 ESRRA EVA1B EVL FABP1 FABP2 FABP4 FERMT1 FGFR2 FLT4 FN1 FXYD3 FZD3 GABRB2 GALC GALK1 GAPDH GATA1 GNAI3 GPC6 GRIN2C GSDMC GSPT2 GYPC H4C2 HADHB HES1 HFE HINT1 HMGN1 HMOX1 HNRNPA1 HNRNPAB HOXC8 HOXD3 HSPA8 HSPE1 IAH1 ID4 IFI30 IFITM3 IGDCC3 IGF1 IKZF1 IL11 IL12B IL4 IRF1 IRF2 IRS1 IRX2 ISL1 JPT1 KIF20B KLF5 KRT19 LAMA1 LAMC2 LGALS1 LGALS3BP LONP2 LURAP1L LY6S MAFB MAP3K7 MAPK1 MCM10 MDH2 MDM2 MIF MMP14 MRPL52 MSH2 MYBBP1A MYCN MYL7 MYLK NAMPT NCAN NCOA6 NCOR2 NDUFAB1 NDUFB7 NDUFB9 NECTIN1 NEURL1 NFATC2 NNAT NPW NPY1R NRIP3 OAS3 OCLN ORC3 OXCT1 PAK5 PAQR9 PARK7 PCGF5 PDIA3 PDK3 PENK PEX11B PFN1 PGAM1 PGAP2 PGD PGF PHB2 PHLDA2 PIK3R5 PLEKHG1 PLPP1 PLS1 PML PMP22 POF1B PON2 PPP1CB PPP2R1B PRDX2 PRDX6 PRSS8 PSMB5 PSMB7 PTH2R PTN PTPRD RAB38 RACK1 RBP4 RBPMS RDH16 RPA2 RPL11 RPL18 RPS14 RPS21 S100A14 S100G SALL4 SDC1 SELENOP SELENOT SERPINB10 SGMS2 SH3GLB1 SH3KBP1 SHH SIRT2 SLC2A6 SLC35B2 SMC1A SMIM1 SMIM5 SNAI1 SNRPF SOX3 SPA17 SQSTM1 SWI5 SYCE2 SYK TAF1D TEAD1 THBS2 TIMM17B TMED3 TMEM164 TMEM205 TMEM86A TNFRSF21 TOB1 TOP2A TPM1 TRIM9 TSG101 TSPAN1 UFC1 UQCRB VDAC3 VPS28 WNT1 ZCCHC24 ZNF69 ZNRF4
Column: pnas.2322203121.sd15.xlsx-Sheet1-Unnamed_69

Genes (249): ABRACL ACAA2 ACADSB ACTG1 ACTR3 ADAMTS1 ADCY1 ADH1A AGFG1 ANG ANXA1 AP1S3 APLP2 APOA1 ARHGAP11A ARL3 ARL4C ARPC2 ASPNAT ATP5F1C ATP5IF1 ATP5PD ATP6V0D1 ATXN2 ATXN7L3B BAMBI BASP1 BCAT1 BCL11A BET1L BEX3 BTG1 BTNL9 BTRC BZW2 CCL20 CCN2 CCR3 CD2 CD9 CDCA7 CDH13 CDK5R2 CDKN3 CDON CECR2 CELF4 CEP295 CEP57 CHAF1A CHPT1 CLDN1 CLIC1 CNIH2 COG7 COL4A2 COL6A1 COMP COX5B CPT1A CRIP1 CRIP2 CSF1 CSNK1E CSTB CXCR4 CYSTM1 CYTIP DBI DCBLD2 DCXR DDC DDX5 DFFB DHCR24 DHFR DPP4 DR1 DSC3 EBP EEF1B2 EIF4E ELAVL2 EPB41L4A EPCAM EPHB3 EXT1 F10 FABP3 FDPS FGF10 FKBP9 FRAT1 GALNT14 GAPDHS GAS6 GBF1 GCKR GJA1 GLCE GOT2 GPX8 GRB2 GREM1 GRM8 GSTA3 GSTA4 GUK1 GUSB H2BC12 HBEGF HGF HIBCH HNRNPA2B1 HOXB1 HOXC9 HPS4 HSP90AA1 HSPA4 HTATIP2 IGDCC3 IGF2 IGFBP2 IL13 IL15 ILK INMT IP6K2 IRS2 ITM2B JPT1 KLF6 KRT18 KRT19 LAMA2 LAMC3 LARGE1 LCP1 LGALS3 LIMCH1 LRRC59 MAGIX MAPK3 MAPK9 MAZ MED28 MEST MFGE8 MIMS2 MLST8 MT3 MYL9 NCSTN NDUFAB1 NDUFC2 NECTIN2 NEMP1 NEURL1B NEUROG2 NHP2 NKX2-1 NMUR1 NPM1 NR6A1 NRCAM NRK NT5E NUF2 NUMA1 OCIAD2 ODAD4 OVOL2 PATE4 PCSK2 PDGFA PDIA6 PDLIM3 PGAM1 PKD1L3 PKP3 POLA2 PPP2R3A PRICKLE1 PRIM1 PRKCH PRR13 PSMB6 PSMB8 PSPH PTGER4 PTPRE RAB11FIP1 RAB25 RANBP1 RBM38 REEP5 RNASE1 RNF7 RPA3 RPL41 RPL7 RPS12 RPS17 S100A16 SEC62 SELENOW SERINC2 SERINC3 SERPINB7 SFRP5 SH3BGR SHANK3 SINHCAF SLC43A2 SMAGP SMIM8 SOCS3 SOD2 SPON1 SRF STAT2 SUSD3 SYNPO2 TACSTD2 TAOK2 TCEAL9 THBS1 THRSP TLE3 TM9SF3 TMED9 TMEM160 TNFRSF12A TRIM33 TSG101 TSPAN13 TSPAN8 TUBA1C TUBB6 UBE2J1 UBE2R2 UQCRB UQCRFS1 WASF2 WNT10A YWHAB ZBTB17 ZBTB20 ZMAT5
Column: pnas.2322203121.sd15.xlsx-Sheet1-Unnamed_70

Genes (257): ABCA8 ACSL4 ADM ALAS1 ALB ALCAM AMIGO2 AMOTL1 ANGPTL3 APC APP AR ARHGDIG ARL6IP1 ASNS ATAD2 ATP1B1 ATP5ME ATP5MK BAX BDKRB2 BEX3 BIN2 BIRC2 BIRC5 BLOC1S4 BMP2 BMPER BSG BST2 BUB3 CACFD1 CACYBP CALM3 CASP7 CBR3 CCN1 CCNB1 CCR4 CCT4 CD2AP CD9 CDA CDC26 CDH1 CDKN2C CEBPB CENPK CEP164 CFAP77 CHCHD2 CHST2 CKAP5 CLDN2 CLDN7 CLDN9 COTL1 COX6A1 COX6B1 COX7A1 COX7C COXFA4 CRABP1 CRIP1 CRYZ CST3 CTPS1 CTSS CXCL14 DACH1 DAZAP2 DDIT3 DET1 DHCR7 DLC1 DNAJA1 DUSP4 DUSP5 DYSF EFHD1 EFNA2 EFNB1 EHD4 ELF3 ELOVL7 ENSA EOMES EPS8 ERBB4 F10 F2RL1 F3 FAM156A FECH FERMT1 FGFBP1 FITM1 FLT3LG FOXG1 FXN FXYD6 GABRB1 GATA1 GBP2 GCLC GCSH GLMP GNAS GNG2 GPC4 GSTA4 H2AZ2 HARS2 HBEGF HEXA HMBS HNRNPD HOPX HOXB2 HOXD10 HPX HS3ST1 HSD17B13 HSPA8 IARS1 IER3IP1 IFNAR2 IL12RB2 IL15 IL1R1 IL2RB INKA1 IRF1 ISG15 ISL1 ITGA10 ITGA5 ITGB5 JAK2 JUNB KCNE1 KDR KIF4A KLK10 KLK8 KRT18 KRT23 KRT8 KYNU LAMA3 LBP LIMA1 LRRN4 LUM MAD1L1 MANEAL MAPK13 MAPKAP1 MBNL1 MED13L MEF2C MRFAP1 MSMO1 MTOR MYH10 NAXE NDRG2 NEURL1 NEUROD4 NFIL3 NFKB1 NHLH2 NME1 NNAT NOLC1 NT5C3A NUP62CL OSGIN1 OTULINL P2RX4 P4HB PABPC4 PCOLCE2 PDGFB PDHA1 PDIA6 PGM2L1 PHGDH PIK3CD PIK3R3 PIN1 PLEC PLEKHA1 PLPP1 PLPP3 PPP1R2 PRDX2 PRDX5 PRIM2 PROM2 PRPS1 PSMB7 PSMB9 PTBP2 PTGES PTPRD RCAN1 RNASE4 RNF149 RPL3 RPL31 RPL32 RPS19 RUVBL1 S100A11 SERINC3 SFTPD SGMS1 SH3GL2 SH3GLB1 SKA2 SKAP1 SLA SLC16A7 SLC17A4 SLC24A3 SLC38A2 SNAP91 SPTBN1 SRI SUCLG1 SVIP TAGLN2 TBL1X TJP2 TLN1 TMEM107 TMEM256 TOP2A TP53 TSPAN1 TSPAN8 TSPO TUBA1C TWSG1 TXNDC11 TXNDC12 UBTF UGDH UNC5C USP11 VPS36 VTN WNT11 YBX1 YTHDF2 ZYX
Column: pnas.2322203121.sd15.xlsx-Sheet1-Unnamed_71

Genes (251): ACP5 ACTN4 ADAMTS5 ADGRL3 AFP AHNAK ALCAM APEX1 APLNR APOBR APOE APOM ARG2 ARHGEF6 ARRDC4 ARSG ATP5ME AURKB BEX1 BEX2 BLM BRD3 BZW2 CALML3 CAMKK2 CAV2 CAVIN2 CBR1 CCND2 CCR1 CCR5 CCT5 CD164 CD24 CD36 CD47 CD63 CDK1 CDKN2A CDX2 CENPE CENPH CENPI CHCHD10 CHCHD5 CLDN5 CNP CNPY2 COL12A1 COL1A1 COLGALT1 COX5B COX6C CPE CREM CRHBP CRIP1 CS CST3 CTSE CTSL DBN1 DCTPP1 DDX10 DEFB1 DLG1 DNAJC10 DNMT3L DNTT DSP DUT E2F3 ECD EEF1G EFNA1 EGFR ELF3 ELOVL5 ENPP2 ENTPD1 EPHA1 ERRFI1 EZR F2R FADS1 FAM216A FOS FOXQ1 GGT5 GLRX GMDS GSPT1 GSTM1 GSTZ1 GTF2E2 GUK1 H2BC21 HAND1 HAUS1 HCK HIC1 HMGCS1 HRAS HSBP1 HSPA8 HSPD1 HSPE1 HTRA3 IDH2 IFNB1 IFRD1 IFT27 IGFBP7 IL11 IMMT IMPDH2 ITIH5 IVNS1ABP JAM2 KCNK1 KGD4 KIF2B KRT19 LAMA4 LAPTM5 LGALSL LIMCH1 LMNA LSM7 LSP1 MDK MDM2 MEST METTL9 MGP MOXD1 MPC1 MPZL2 MT-ND4 MT-ND5 MTHFD1 MYO19 NDUFA8 NDUFAB1 NFE2L2 NKAIN4 NKAP NKTR NOS1 NOTCH1 NOTCH2 NR4A1 NREP NRK NTM NUP133 ORMDL1 OSBPL2 PBX1 PCLAF PCSK6 PDGFRA PEBP1 PFKM PGAM1 PGP PIK3AP1 PKM PLAC8 PLCG1 PLEK2 POLG POLR1E POLR2K PRDX4 PRKAR1A PRSS36 PSMA3 PSMB10 PSMB8 PSMG1 PSPH PSTPIP2 PTMA PTPRC PTTG1IP PYCR2 RGS9 RHOB RNF123 RNF220 RPA1 RPL13 RPL28 RPL32 RPS4X S100A11 S100A16 SCD5 SDCBP2 SDF2L1 SEMA3B SEMA6A SERP1 SERPINB2 SERPINC1 SLC20A1 SLC25A32 SLC2A12 SMCO4 SPCS3 SPP2 STAT5A STMN2 STMN3 SUSD3 TACSTD2 TAF1C TBPL1 TCEAL9 TCF15 TCF7L1 TCP10L TFDP1 TFRC TGFB1 TIA1 TJP1 TLR1 TMBIM4 TMEM141 TMEM234 TMEM45A TONSL TPM3 TRAPPC6A TRIM2 TSPAN13 TUBA1B TUBB2A U2SURP UBE2D3 UBE2E3 UBE2O UBE2U UQCC3 VCAM1 WAS WNT16 YBX1 ZDHHC2
Column: pnas.2322203121.sd15.xlsx-Sheet1-Unnamed_72

Genes (255): ACD ACTB ADAM19 ADAP2 ADGRA2 ADH1A ADH7 AHCTF1 ALCAM ALDH2 ANP32E ANXA1 APLP2 APOC3 APP AQP5 ARID5B ARPC2 ATP1A1 ATP2B1 ATP5F1B ATP5MC3 ATP6V1C2 AURKAIP1 AXL BASP1 BCAN BCL2 BEX1 BEX3 BHLHE40 BMP2 BUB3 CAMK1D CBR1 CCNG2 CCR2 CCR6 CD151 CDC25A CENPN CGREF1 CHFR CHGA CHIC2 CHMP5 CHPT1 CHTF18 CLDN1 CLDN3 CLDN7 CNN2 CNN3 COL14A1 COL1A2 COX6B1 COX7A2L COX7B COX7C CPE CRHR1 CRIP2 CRYL1 CSF2 CTBP2 CUEDC2 CXCL1 CYTH2 CYTH4 DBI DDC DDIT4 DIO1 DLD DNAJA1 DNAJC3 DRAP1 DUSP4 E2F2 EBPL EFNA3 EIF4A1 EIF4EBP1 EMB EPCAM EPS8 ERBB2 EREG F11R FABP5 FASLG FBL FBN2 FKBP3 FOXA2 FOXO1 FUCA1 GADD45A GADD45B GEMIN4 GLI2 GLI3 GLRA2 GNA12 GNE GNG13 HCN2 HDGFL1 HES1 HIC1 HIGD1A HNRNPA2B1 HNRNPU HOXD4 HSP90B1 HSPB1 HTRA3 HTT HYOU1 ID1 IDH3B IGF1 IGF2 IL12A ILF3 INPPL1 ITGA7 ITGA8 ITLN1 KAT6B KRT1 KRT18 LAMA5 LDLR LECT2 LPAR1 LPAR4 LPL LY6H MAFF MAPK14 MARVELD1 MDFI MEST MFSD12 MICOS10 MIF MINPP1 MKNK1 MSX2 MTHFD2 MUSTN1 MYEF2 MYO1A MYOD1 NANOG NANS NAPSA NCF4 NDUFA11 NECTIN1 NEDD1 NFATC2 NFIL3 NID1 NLE1 NOTCH3 NOVA2 NRAS NUP54 OAZ1 P3H4 PARD6B PARP12 PAX6 PCBD1 PDGFRA PDIA4 PFN1 PHF21B PITX1 PKD2L2 PLA2G12A PNLIPRP1 POU6F2 PPP1R1A PRF1 PRPS2 PRTG PSMB9 PSMC1 PTGES PTPN2 PTPN22 PTPRCAP PTTG1 RAPGEFL1 RASSF8 RBL1 RET ROCK2 RPL14 RPL18A RPL3 RPL4 RPL41 RPL8 RPN1 RRBP1 RSL1D1 RUNX1 SLC7A1 SLC8A3 SMC3 SNRPD1 SNRPD3 SNRPE SPATS2L STMN1 STS STX3 SVBP SYNJ2 SYT8 TACSTD2 TAF13 TAGLN2 TARBP2 TBX3 TCAP TENT5A THY1 TK1 TLE5 TMED3 TNNI1 TOP2A TPM4 TRAF1 TSPO TST TUBB1 TUBB4B UBA6 UBE2E3 UBE2Z UCHL5 UGDH UQCR10 VEGFA VTN VWC2 WNT2 YWHAQ ZIC1
Column: pnas.2322203121.sd15.xlsx-Sheet1-Unnamed_73

Genes (247): ACP1 ADGRF5 AKT1 APOC1 APRT ARF3 ARHGAP45 ARPC2 ATF3 ATP5F1C ATP5PF ATP6AP2 B4GALT2 BMP4 BNIP3 BORA BRCA1 BSG CALML4 CAPNS2 CBR1 CBY1 CCN1 CCR7 CD177 CD82 CD9 CDC14B CDC25B CDH1 CDK2 CENPL CGB7 CHCHD4 CITED1 CKB CLDN6 CLIC1 CNNM1 COL24A1 COL3A1 COL4A4 COX6A1 COX6C CRIP1 CRIP2 CSNK1E CTNNB1 CTSD CXXC5 CYGB CYSTM1 DAB2 DBI DCTPP1 DHRS1 DNAJC12 DOCK1 E2F1 EGR3 EIF4E ELAVL2 ELOB ERGIC1 ERP29 ETS1 EZR F10 FADS1 FANCC FBP1 FERMT1 FREM1 FUT8 GLRB GNAS GNL1 GRIA2 GSTM5 GZMB H2AC25 HADH HBEGF HES3 HIC2 HIKESHI HMGB3 HPGD HSD11B2 HSPB1 HSPE1 HYCC1 ICAM2 ID2 IDH1 IDH3A IDO1 IFI30 IGF2 IGF2R IGFBP7 IL12RB1 IL2RA IL4R IQGAP1 IRAK2 IRF9 ITIH1 JAK2 KCNC1 KCNQ1 KDELR3 KDM2B KRT7 LAMA5 LAMB1 LAMP1 LCLAT1 LDLRAD3 LGALS1 LGALS2 LY6S MAPK10 MARCKS MDH1 MFGE8 MID1 MLST8 MOGAT2 MRAP MRPL57 MSANTD3 MT-ND2 MTHFR NAXE NDUFA1 NDUFA13 NFATC1 NME1 NOTCH1 NOTCH4 NPL NR1H4 NSG2 NSL1 OLFML3 OPA1 OST4 PABPN1 PDE1A PDGFRA PDIA6 PDLIM3 PDZRN3 PF4 PI4K2B PIK3CA PLP2 PLPPR4 PML POLH POU2F3 PPIB PPP1R1A PPP4R4 PRDX5 PRKAR2A PSMA2 PSMB10 PSMC2 PSMF1 PTPRF PTX3 RAB15 RAB5A RASGRP2 RBBP7 RBMXL1 RCC2 RGS7BP RHOA RNH1 RPL32 RPL37A RPL7 RPLP2 RPS3 RRBP1 RTN2 RXRA S100A11 SAP18 SASH1 SCG2 SCNN1A SERPINA5 SERPINE1 SERPING1 SH3BP5 SLC16A1 SLC49A4 SMAD7 SMARCC1 SMC1A SNTG1 SOX4 SOX5 SPARCL1 SPINT1 SPZ1 SRC SS18L1 STXBP6 SUMO3 SYNE2 TAGLN2 TARS1 TFAP2A TFDP2 TGFA TIPIN TMED9 TMEM160 TMEM256 TNFAIP6 TNP2 TNS1 TSPAN3 TSPO TUBB2B TUFT1 TXN UBA7 UBE2W UQCR10 UQCRQ VPS37B VWC2L VWF WNT2B WNT5A YKT6 YPEL3 ZCCHC10 ZCCHC3 ZFP36L1 ZIC2
Column: pnas.2322203121.sd15.xlsx-Sheet1-Unnamed_74

Genes (246): ABCB11 ACTN4 ADH5 AK1 ALDH18A1 APC APLP2 APPL2 AQP1 AQP8 ARHGDIB ARPC2 ARPC5 ASF1B ASNS ATP1B1 ATP5MC1 BRCA1 CACNA1H CACYBP CALR CAV1 CCND3 CCR8 CD151 CD34 CD38 CD47 CDC25C CDH5 CDK1 CDK2 CELA1 CENPW CETN2 CGB8 CGNL1 CHCHD2 CLDN3 CLDN7 CNN3 COL5A1 COL6A6 COX6A1 COX6B1 CPEB2 CRAT CREG1 CRMP1 CSRNP1 CTSE CXCL2 CYB5A DAPK1 DEGS2 DGCR6 DLK1 DSTN E2F5 EGR4 ELF3 ELOF1 EPCAM ERP29 EXOC3L2 EZH2 F11R FAM107B FANCF FBXO5 FBXW7 FCGR1A FDXR FGF3 FGFR2 FLRT3 FOS FOXA1 FUT8 GJA1 GNAI2 GNG2 GNS GPX4 GSTM5 HES1 HEY1 HIF3A HK2 HM13 HOXA2 HSD11B1 HSPA8 IBSP ID2 IDH1 IDH2 IDI1 IFNB1 IFT22 IGFBP1 IL10 IL12B IL3RA ILF3 INSIG1 IQGAP1 ITGB1BP1 ITM2C ITPR3 JAM3 JMJD4 JUNB KCNH3 KCNMA1 KLC1 KRT17 LAMB2 LAPTM4A LCMT1 LCP2 LDB3 LDHB LGALS12 LGALS3 LRRC34 LRRFIP2 MAGED1 MAP1B MAPRE3 MCC MIEN1 MPDZ MPZL2 MT-ND2 MTA1 MTOR MYL12A NAV2 NCAPG NCF1 NCOA7 NDRG1 NDUFS7 NEU1 NKAIN4 NME4 NOTCH2 NPM1 NUMB ORMDL3 OSR1 PCBD1 PCOLCE2 PDE1B PDGFA PDZK1 PGAP2 PIAS2 PIEZO1 PIK3CB PLA1A PLIN2 PLPP3 PMM1 PNOC PNRC1 PPFIBP2 PPP1R27 PRDX6 PRKAR1B PROX1 PRPF31 PRSS23 PSMA1 PSMC1 PSMC3 PSMC3IP PSME1 PTPN11 RAB1A RAB27B RABAC1 RACK1 RAD51C REEP6 RHBG RIPK2 RNF4 RPL30 RPL32 RPL39 RPS11 RPS14 S100A6 SDC1 SDF2L1 SELENOF SELENOS SGO1 SLC25A11 SLC26A2 SNAP25 SNRPF SPINK4 SPINT2 STEAP3 SULF1 SULT1B1 SYCP1 TACSTD2 TBC1D16 TCEAL9 TFPI2 THBS1 TJP3 TK1 TLE5 TM9SF2 TMEM176B TNFAIP8 TPD52L1 TRH TRIB1 TRIM26 TSPAN33 TSPO TST TUBA1B TUBB4B TXNDC12 VASP VAT1 VCAN VCL VGLL4 VHL VNN1 WASF1 WNT1 WNT3 XAF1 YBX3 YWHAE ZIC3 ZW10
Column: pnas.2322203121.sd15.xlsx-Sheet1-Unnamed_75

Genes (248): ACE ACSBG1 ACTB ACTG1 AMPD3 ANAPC11 ANAPC13 ANP32B ANXA5 AP3B2 APLN AQP4 ARRDC1 ATP5ME ATP5MK AURKB BAIAP2 BICC1 BRCA2 BUB3 CALCRL CALM2 CARD14 CAVIN3 CCDC80 CCND1 CCNE2 CCR9 CCT2 CD36 CD69 CD93 CDC7 CDCA8 CEACAM1 CKAP2L CLDN10 CNDP2 CORO1B COX17 COX6B1 CPEB1 CRABP1 CRIP2 CRYBA2 CSTF1 CYC1 CYFIP1 DBP DCTPP1 DDIT4 DEFB1 DGAT2 DGCR8 DLL3 DMTN DNAJA1 DNAJC3 DUSP1 EBNA1BP2 ECT2 EGR1 EHD1 EID1 EIF2S1 EIF5A EMX2 EPHB2 ERBB3 ESAM ETFDH EVI2A EXOG F12 FARSA FBN1 FGF5 FKBP10 FKBP1A FMR1NB FN1 FOXA3 FTL GALC GJB1 GLRB GPX8 GRB7 GRK4 GSN GSTA4 GSTM5 GTF2E2 H4C8 HBZ HDC HFE HLA-DMB HMGB2 HNF4A HOXC9 HP HSP90AA1 HSP90AB1 HSPA4L HSPB1 HSPE1 HTRA1 IFI30 IFRD2 IL12RB1 IL6 ILK ISL1 ITGA10 JARID2 KCNK3 KDELR3 KIF26A KPNB1 LAMB3 LCP1 LEPR LGALS2 LIMCH1 LPAR4 LPAR6 LSM2 LY6E MAPK13 MARK4 MGST1 MGST3 MICOS10 MIOX MMP14 MOGAT2 MORC4 MPC1 MRPL34 MRPL57 MUC16 MYEF2 MYL4 MYL6 MYOT NCAM1 NDRG1 NDUFB6 NDUFC2 NECTIN2 NEDD4 NR4A1 PAQR9 PAX5 PAX8 PCBP1 PDE4DIP PDGFB PDPK1 PGR PLCB2 PLEKHH1 PLET1 PLOD1 PLOD2 POFUT1 POLD1 PPM1B PRKCH PRKCI PROX1 PSMA2 PSMC2 PSMC4 PSMD6 PTP4A2 PTPN12 PTPRCAP RAB11A RAB25 RABAC1 RAN RASGRF2 RBBP7 RETSAT RHOV RPL23A RPL36A RPL39 RPS25 RPS27 RPS5 S100A10 SAT1 SEC11C SEC61A1 SELENOM SH3BGRL3 SIAH1 SLC22A5 SLC25A4 SLC26A2 SLC45A3 SMAD3 SNRPD3 SNU13 SOCS1 SPINT2 SQLE SRC STK17B SUV39H1 SV2B SYTL4 TALDO1 TENT4A TERF1 TGFBI TGM2 THEM4 TIPARP TKT TLR5 TMPRSS2 TMSB10 TMX4 TOMM5 TPI1 TPPP3 TRIM36 TRIM59 TTR TUBG2 UBA1 UBC UROS USP7 VAMP8 VCAM1 VIM VOPP1 WNT3A WNT5A XRCC5 YPEL3 ZEB1 ZWINT
Column: pnas.2322203121.sd15.xlsx-Sheet1-Unnamed_76

Paper: PMC11252802 (part 6 of 16)
